Gene lists read by software from the paper's tables and supplementary files (Rummagene). Names were converted to human gene symbols, whatever the organism studied; row order is not kept.

Genes (691): DHRS12 ARK2N NDUFB8 PTK2B ANKRD11 PPP2R2A MPHOSPH8 NEURL1 ESR1 COQ9 CTIF CENPH NAE1 ELOVL7 DACH1 TDRP MRPS27 FBXL3 TMEM184A GJA3 TCEA3 TMEM242 SBF2 CSNK2A2 GRB7 B4GALNT4 UBTD1 WDR59 NHLRC3 FRY SHPK THEMIS2 PACRG CWC27 RASA1 AKR7A2 KLHDC4 TNKS AHDC1 AGPAT4 GOSR1 PEX3 PDF NOC3L RFC3 PHAF1 WASF2 NCOR1 TNFSF13 TBP CXXC1 MED4 FRAT1 CDC42 ASAP3 FLOT2 TCP1 FUCA1 SRSF10 AKAP11 PIBF1 BTAF1 PPFIBP2 TAF5 IGF2R BNIP3L INA TAOK1 TMEM161B UTP6 XPO4 FAM120B CLDN7 LMO7 BRAT1 EXOSC8 ZBED3 GPALPP1 MED11 PCM1 KLF12 ACADVL C8orf48 CTC1 RNF141 MAD1L1 PKP3 WDR27 PGRMC2 UBXN11 ASAH1 SEMA4G PDCD11 PGAP2 RMND1 ZCCHC9 NLN ZFYVE27 NEDD4L SREK1 BLTP2 ZNF853 RCAN3 GALE ZNF319 MBD1 CHID1 MTMR9 SFRP5 NEK3 KIF11 OTUD3 UNC119 PPP1R8 LYPLA2 UBR4 FOXK1 SRRM1 DPCD TRIM13 IQGAP2 FAM220A KBTBD7 VWA8 NT5C2 PNMT BLTP1 RAC1 SCO1 ZDHHC16 CHRNB1 ECE1 TCF25 IPO7 ENTPD4 EIF4A1 NUFIP1 MTHFSD ESCO2 PITPNM3 PDLIM1 NUDT1 ZBTB40 CAB39L EIF4G3 CCDC122 ALDH4A1 LIPA CYB5D2 ZNF207 ZC3H13 MMP15 N4BP2L2 MLYCD DENND2B RAB34 DVL2 NDEL1 TNKS2 PDE8B GLTPD2 PSMD11 NDFIP2 CTDNEP1 RNF166 GPN2 TNK1 MBTPS1 EPS8L2 BIN3 ITM2B CCDC102A SMAD7 MED1 SUFU POLR2A EZR ZDHHC2 RNF216 FBXL20 PHF10 GGNBP2 SPG7 FBXO30 REEP4 SEC24B KATNAL2 GPER1 WWOX RHOT1 XRCC4 KIF17 ESD SMCR8 NAT1 EXTL1 PGAP3 SMAD2 FBXO31 CDK10 PIGN PPA2 NUDT15 MIOS TMEM181 GABARAP ZNF594 NUP98 ZC3H18 SLC25A28 R3HCC1 MRPL43 TMEM80 LDLRAP1 TALDO1 SIGLEC15 KBTBD6 ATP8B1 WIPI2 FBXL18 FAM86B1 ACTR1A SMAD4 SIGIRR EPM2A NUP43 RBM26 PPIL4 ERI1 ERLIN1 SNX9 ZMYM2 HP1BP3 COG8 EIF2AK1 ALOX15B SFR1 CCNJ ARID1A DDX19B BHMT2 SETBP1 XPO7 MRTO4 PPP3CA TCTN3 ZNF12 TBC1D4 GRHL3 TRIM35 GTF2F2 RHCE HSBP1 ST3GAL2 NEIL2 SYNRG PNMA2 TRAPPC2L ZNF395 PIGV CEP55 TMX3 EIF3F NEK8 AFG2A GLCCI1 RFXAP POLR3D SYTL3 TMEM107 DIS3 OCLN FNDC3A ZFHX3 PHF11 NUDT7 COMMD6 SLC25A22 UBE2G1 EMC1 CHD1 EPHB2 MUL1 SOX15 COX15 KPNA3 CCAR2 TMEM9B EXTL3 COX19 SEC31B MRPS31 RNASEH2B RPAIN ADH5 DOCK5 UTP14C INTS6 MAFK BTRC SPIRE2 KLHL36 BCL2 SPAG5 RIOK2 SEC11C IQCE MMS19 ENO3 ANKRD50 ALKBH5 NLK MTRF1L SLC35G1 KCNAB3 PYROXD2 CEP43 PIK3C3 USP48 STARD3 JMY ARHGAP19 POLL TULP4 DHDDS MARVELD2 NFKB2 TRIM21 TMEM167A DIAPH3 FXR2 DNHD1 SLC7A6 FGF17 RNF167 WBP1L GPS2 ZDHHC18 HMBOX1 ACSF3 EIF3B ARFIP2 MYO5B COG3 E2F2 ICA1 IDE PRMT7 PIP4K2B CRLF3 RNLS CWC25 LTV1 RPL27A LYRM9 WTAP TOLLIP UGT8 ZNF532 FBXL15 FAM222B MCPH1 KIF20B MORN4 RPA3 ADAP1 RASSF7 ERICH1 ATG10 ME2 VAC14 PDE4D SLC25A37 DYNLT2 PNPLA2 TRIM23 CUTC WDFY2 DOK4 RCC2 PTCD2 PSPC1 LARP1B CTR9 VPS37A PHF23 ZBTB4 TP53 MICU3 ALDH18A1 ZNF276 ZNRF1 INTS9 SFT2D1 PAQR7 IFT88 CFAP263 MBLAC2 ZZEF1 SUCLA2 NOL3 MCCC2 VMA12 RAI1 LONRF1 CCDC25 RGMB GLG1 GSTO2 PINK1 CETN3 SOCS7 PDPR PDIK1L UBXN10 COG6 FBXO25 TTC19 STPG1 NUDC POC5 C18orf54 SKIC3 SAT2 NEURL4 NFATC3 ARB2A ALG11 EXOSC6 PSD PI4K2A ELF1 MED24 TRIM8 FOXO1 TRAF4 VPS36 FBXW4 DNMBP TET2 PLEKHG4 ABHD15 PER1 LDB1 WDR41 AGGF1 MTFR1L WDTC1 CNKSR1 ERAL1 ATP1B2 PIAS2 GPATCH3 FHIP1B TAF15 DDIT4L UST FHIP2B POLR3G TMCO4 PLA2G2D NUP88 LZTS2 VPS4B BDH2 FBXO16 ITGAE NFKB1 CLN8 FAM76A SPRYD7 ANO9 IFNLR1 PAFAH2 RRP8 ARSK LCOR HDHD2 TMEM208 AVPI1 HIVEP2 AIG1 TBCK SETDB2 KCTD9 TMEM50A ACAA2 RAP1GAP PELP1 TNFRSF10A ZNF596 DYM RCBTB1 CCDC125 CDK12 ERMARD ARRDC3 SH2D4A TMEM102 PCMT1 SCEL GOT1 LRCH1 ARHGEF10L CNNM2 RBAK PANK1 TDRD3 HPS1 SMARCAD1 BLOC1S2 NAA16 IKZF3 PMS2 DSEL ZMYM5 HPS6 SYNJ2 EPG5 EXOSC1 MAP3K4 EBPL ELP3 ATP7B MAP2K4 PPWD1 CHST12 CUEDC2 DUS2 PEMT RPP30 CLN5 AATF HSPG2 SMIM15 SLC2A4 MSL1 PNRC2 BTF3 PSMG3 CNOT7 POLI FCHO2 RB1 N4BP2L1 TXNL1 CD151 SUPT6H INTS1 ELMO3 FZD3 KATNA1 SLC13A5 CHRNE ZNF195 LRRC56 WBP4 SUPT20H MRM1 ERBB2 ZNF830 YBX2 ALDOC PHF14 DLG4 LATS1 ALPL C1GALT1 FRA10AC1 MTRF1 TOM1L2 DDX52 PPRC1 EPHX2 MICU2 GFM2 DEAF1 MTX3 TNFRSF10B ANKRA2 PHRF1 IFITM10 UFM1 RRP12 ADORA2B SLC30A5 ZDHHC4 PPP1R3C MFHAS1 SDK1 SUGT1 TMEM222 GBF1 TADA2A CHLSN SAP18 SUN1 COX7C PITHD1 DBNDD1 BRCA2 ATAD1 LDLRAD2 KAZALD1 CENPT CDK7 CCNH TNRC18 AP3B1 UTP15 WSB1 NF1 TBC1D12 CAPZB IFIT2 CTU2 CFDP1 JPH3 PTDSS2 NKX3-1 MICALL2 ADAT1 ARL3 SOD2 SH3BGRL3 TSC22D1 NSRP1 DIMT1 RAB11FIP4 NOLC1 MRPL18 NIPAL3 HMGCL EDNRB GET4 DNAH2 R3HCC1L SCAF8 CHUK ORMDL3 RAD17 CCNB1 SYF2 SLC16A13 DHODH C17orf107 HIF1AN LOXL4 INTU CDKN1C NUFIP2 MTHFD1L ERCC8 KDM1A JADE1 LMAN1 ZNF593 ZBTB7C RBP4 PROSER1 PDS5B MINK1 KLF5 CHMP7 SUZ12 TM9SF3 SERPINB5 KDSR DHX38 CHD3 DDOST TRIM5 AP5Z1 SLK CD164L2 PIGL FRAT2 PTEN LYSMD3 INTS15 COXFA4 GINM1 USP42 ARID1B RHOG BANP CDADC1 ELOVL3 KDM6B METTL14 DAGLB
Column: 13073_2024_1371_MOESM5_ESM.xlsx-d_OV_bBRCA2-Gene_Symbol

Genes (771): RB1 EFNA5 TMEM42 ST3GAL4 PRKAR2A SUCLA2 EIF2S1 PNMA1 MYH10 IRF2BPL CCDC51 CAMKK1 DLST PDHB EPB41L4A TXNDC17 CLEC3B SFMBT1 ACTR8 RCBTB1 UQCC5 INTS6 EFCAB11 ITM2B PRR16 PFAS MLH3 PSMC1 ANKRD42 CCNK AP3B1 PAPOLA NLN TEX264 GLTPD2 SS18L2 EVL ZCCHC10 XTBD1 SNX19 RPS6KA5 LRRC56 NNMT CCDC66 ZDHHC21 TRAPPC1 FLNB APEH TTC1 HMGCR PARP3 MOAP1 MED11 OSBPL5 MUC5B MED17 SREK1IP1 FGFR2 ACOT2 SLC25A38 TUBGCP2 YY1 MST1 STON2 CCDC88C SLC25A15 USP19 ACADSB TMEM158 NEK4 RIC3 RNF123 DHRS12 COX7C MAST4 CTNNB1 WDR11 PALS1 RBM25 EXOSC7 PTDSS2 MICAL2 PSMD13 ACAT1 P4HA2 WDFY2 PPM1M NSMCE4A SAMD15 LYVE1 IPO7 NFRKB ZNF445 KANK1 N4BP2L2 CISH INPP5F MSX2 MPDU1 CFAP68 ZBTB47 SRSF5 GOLGA5 PGAP2 RAP1GAP2 FRMD4B PHF11 PAM FAM53B NCKIPSD BRCA2 COG3 CTC1 MRPS31 SIL1 ATP6V0E1 ZNF511 COQ6 FHIT TRIM66 HSD17B4 COG6 SCAP ELF1 PTPN23 ALKBH1 ECHS1 MAX ZNF594 MYO1C TRIP11 SFXN1 KLHDC8B ATE1 KCTD11 TACC2 DDX46 DYNC1H1 TNNC1 GLYCTK PWWP2B STIM1 PRICKLE2 CCNI2 TDRD3 PPP2R5C TMEM45B ABHD14A RAB38 TMEM135 SLC39A9 SIK3 TBCA STX8 SERPINA1 TMEM126B FYRD1 SDHD CTBP2 F2RL1 FCF1 DEAF1 SPCS1 VDAC1 PHF7 VAMP2 EXOSC8 TRAK1 NDUFAF3 CPXM2 NARS2 GLT8D1 UBTD2 ME3 ADM ELP6 FDX1 SRA1 C3orf18 PRDX3 LEAP2 NOP16 POU2F3 VIPAS39 NLRX1 GLIS3 TSR1 KBTBD7 RFC3 TTC12 HEXB DNAH1 C5orf24 GIN1 DERL2 GEMIN4 NUDCD2 ARHGAP32 TMF1 ELL2 HARS2 KBTBD3 PXK GABRP ZFYVE1 USP4 RCL1 FAM151B GNL3 HINFP TP53 PDE12 CINP CLMN UIMC1 BCL9L CELSR3 LOX ZFYVE26 GLRX5 CWF19L2 SPTLC2 HYLS1 STC2 DHX30 NDUFB1 PTGR2 ABHD14B SLC25A35 CD81 TPP1 GPALPP1 FSTL4 LAMB2 FRY FOXI1 ARB2A FCHSD1 RFX3 RPSA CETN3 SIRT3 DRC12 BUD13 RPL26L1 RILP VPS53 LIMD1 SACM1L LYSET SGSM2 TLCD2 CREBRF DTWD2 NBEAL2 RFXAP HSPA9 VPS36 TTC9 RNF167 THOC7 NPRL2 DNAL1 RELL2 NEURL4 TUSC2 RIOK2 FAM174A EIF5A SMARCA2 EIF3A ATG2B MANF IRF7 USP28 SLIT3 POLR2A TIAL1 PAOX SLC22A5 NUMB SEC22C RPUSD4 WDR82 CCDC122 SKP1 PSMB6 RABEP1 JAK2 CEP57 MRPL17 BKGD ZNF232 PLEKHG3 OAF CCDC15 RDH11 TSC22D1 PDS5B ZNF35 HIGD2A ZMYND15 UBR7 MAPKAPK3 DDX24 CD151 UHRF2 TRIM13 MON1A HMBS ZNF621 TRIM23 ENTPD5 RNF141 SWAP70 NUDT15 OAT RAD51B BET1L UBA3 YAP1 SNW1 SEMA3F POLR2L PHAX ERMP1 CTNS ZDHHC3 ZNF619 FNTB RBM15B AREL1 ZNF195 TNFSF13 DUSP8 ZC2HC1C DENND5A SUGT1 REEP5 MED7 PSEN1 FOXP1 RANGRF PKP3 ACY1 KCNMB1 CNTROB IMPDH2 STARD13 ADCK1 ZNF839 WWC1 POMT2 EPS8L2 NUFIP1 PANX1 CLUH SNAPC3 TMEM102 ETF1 HYAL2 DPAGT1 SCUBE2 ARL11 CCDC12 MAGI1 ACOT4 UQCRC1 TMEM115 SPA17 MSH3 TMEM256 ALS2CL SKIC3 FDXACB1 TMEM41B SLC43A2 COMMD10 VTI1B SHROOM1 SLC7A1 LRIG1 ANKRD9 PROSER1 TMEM218 CATSPERB FXR2 BNIP1 CHD3 UBE2G1 FNIP1 BOD1 CCDC85C NUP98 ANGEL1 ZNF143 SPRYD7 PSMD6 NICN1 PRPF8 AK3 NUP88 KBTBD6 REXO2 VPS26B IFRD2 RAD54L2 RNASEK VIPR1 SLIRP SYTL2 FHIP1B JADE2 KIF9 ABHD6 MGMT AGGF1 INPP5A RBM5 SNX2 YWHAE DIO3 ELP5 GSTZ1 CCNH TDP1 TRIM21 VLDLR FNDC3A FGF18 ACADVL IK PLEK2 CTDNEP1 CLINT1 ZNF346 FAM161B SREK1 MTHFD1 TIMM22 SPATA7 TMED8 ANKRD49 SUCLG2 PDZRN3 TNNI2 TMEM126A KIAA1191 PPWD1 IP6K2 NEK9 CCDC112 MNT USP43 RPL27A FBXW11 RNF26 UQCRQ TRIM68 ZC3H13 TWF2 RBM6 SLC26A6 EXD2 C5orf15 SEC23IP AKIP1 DDX10 SUPT20H UBL3 MED6 SIGIRR ZBTB4 CDC37L1 VWA8 NAA16 CHDH PITX1 CIPC WDR25 DCPS QRICH1 EIF3F TOLLIP TTC8 SRR HYOU1 PUS3 ATP6V1D CAMLG RPS23 CYB5D1 PICALM RAB30 FAM204A STK10 LIAT1 WNT5A RBM7 RNF44 ZNF197 CTR9 RHOG RGS10 ALAS1 PPP4R2 NKTR WDR55 SMG6 RNF214 KIAA1143 SIAE THOC3 APBB3 SLC25A29 DPH1 RLN2 DCAF5 CDCP1 C2CD2L FOXRED1 PPIC TAX1BP3 ARG2 VWA5A TMEM107 WBP4 DCUN1D5 PBRM1 NDEL1 AK7 ZW10 MCMBP RFT1 SRFBP1 C5orf63 AKAP11 CHURC1 EIF1B KDM6B UNC5A RAD50 NME6 ERGIC1 DGKH IFT46 FAF2 TMEM25 KIF20A SETD2 ALDH7A1 ZRANB1 TMEM80 CACUL1 DENND6A MACIR ARIH2 MED4 ABHD5 SCO1 POMP RANBP17 ARFIP2 SIRAL1 LYRM7 AHSA1 MOK CREBZF TSPAN17 SETD3 ANO10 SLMAP METTL16 GSC APPL1 TECPR2 ZBED5 TMEM229B LRRC27 GDF9 ALG5 KLHL18 SLC25A22 GNAI2 CAMTA2 TC2N GMPPB DALRD3 MRPL23 TMEM161B TRIM5 IFT74 MOB2 ENTPD3 ABR AP2A2 RPS6KL1 WDR6 THG1L SPAG7 RRP8 RIC8A NRDE2 SETDB2 ZZEF1 BAP1 HSPA4 GALNT18 RRP9 RANBP6 HIGD1A USP47 TCTA SHPK OTUB2 PCF11 PIGH MAP4 BAG3 RASSF7 UBE2B GLRX3 CLDN7 ERH TMEM167A BATF PTH1R MTRF1 SLC25A11 USPL1 ABCD4 DICER1 THYN1 PANK3 ARL6IP5 HEMK1 PLD2 IKZF5 CYB561D2 SIDT2 C1QBP RTN4RL1 CYB5D2 SMPD1 PRRC1 SLC67A1 CHID1 INPP5K GLOD4 PPP2CA CRK RASSF1 AP3S1 ZC3H14 TUSC1 C9orf72 BRD8 SMARCC1 AFF4 TMEM63C SNRK CWC27 CAAP1 UFM1 CACNA1D SAR1B PCBD2 ISCA2 PITPNA TAF10 POMGNT2 MAP3K9 BRD10 IFI27L2 SLC25A26 CDADC1 C3orf62 MST1R TTLL5 EBPL GLRX ACYP1 ITPK1 EDIL3 ARHGEF3 PNPLA2 NHLRC3 WDR20 GTF2F2 TIRAP NPM1 KIF1C LHPP PHF23 XRCC4 STT3A PHRF1 TMA7 TCAIM PIH1D2 CEP164 IP6K1 TALDO1 PLGRKT ST14 DEGS2 CTNNA1 ZNF214 TNK1 CCNG1 UTP14C LZTFL1 PLXNB1 TSPAN4 PARVA EIF2B2 RPL14 ACAD8 TMEM9B IFI27L1 COX16 KDM3B CXCL16 RNH1 DAG1 CPEB4 TIMM8B IGSF9B NISCH FAM53C ATXN3 ATXN7 EIF4E3 SIPA1L1 P4HTM GGT6 PRKCD ALDH6A1 ZBED3 TMED10 BUB3 ZNF202 PLAA EED SLC25A20 SRP19 MTG1 CDC23 FYCO1 DHX33 LIN52 CLTB SOWAHA RCOR1 BTBD10 ESD MIDEAS JDP2 SFXN4 GSKIP NDUFA2 NAP1L4 ILK POC5 SERPINA11 MINK1 CCDC71 ZCCHC9 ACOX2 SNX24 SHQ1
Column: 13073_2024_1371_MOESM5_ESM.xlsx-e_ER_BCs_bBRCA2-Gene_Symbol

Genes (277): EIF4A1 COX15 PDE4D MMS19 SCAP GTF2F2 ZNF205 TNPO1 TDG BANP VAC14 PSMD7 PDPR RPS23 GNA12 METAP1 SLC35G1 MBTPS1 EIF2B1 HNRNPU RPA2 PSMD11 SRSF10 SRRM1 POP5 DHX33 ATP6V0C WTAP CDK11A SACM1L CASP9 NLE1 CTDNEP1 TAS1R3 EXOSC6 CMTM4 UBIAD1 ATMIN RRP12 SS18L2 GNB1 GFER IPO11 MGRN1 MYBBP1A MLYCD POLR1F PSMB6 INTS6 TMEM167A POLL MED4 RCC1 BRAT1 ATXN2 SORBS1 PGAP6 UBE2I RIC8A MTOR VAMP3 POC1B UBR4 NUP88 PXN INTS1 DNAJC8 UTP6 DRC10 ISCU MSI1 SART3 WDR7 UBALD1 UTP15 DDOST ANKLE2 MIOS SLX4 ATP6V1B2 ANAPC5 EXOSC10 PTPN23 CHFR DDX51 RNPS1 KIF17 NUTF2 ACTR1A CHMP7 VMA12 ATP2A2 MRTO4 PLEKHN1 EMC1 ELP6 MFN2 PSMG3 DFFB PSMD13 ELP3 NAA25 SLC7A6OS YTHDF2 SKA3 PDIK1L NOPCHAP1 EPN2 PDPK1 AATF NUDC TNRC18 IST1 PLEKHG5 LTV1 PELP1 NOL9 RPAIN EXOSC7 PDCD2 TRAPPC1 ILK UBE2J2 WWP2 TCP1 TAF10 ADAT2 STUB1 KDSR TMEM242 TFB1M WASF2 GABARAP IFT38 INTS9 SBNO1 NSRP1 MAD2L2 PDE8B DDX54 PDCD11 EXOSC1 GPS2 SRM RPL14 AFG2A KDM1A NEDD1 DIMT1 INA RPP30 HMGN2 NUBP2 DDX55 CCNH POLR3K MSL1 SSU72 ALDH4A1 RFC3 ZDHHC16 LAMTOR3 CDK7 ESPN UBE4B MAD1L1 METAP2 CIT CTR9 ZBTB48 CMIP TCTN1 PLCD1 MED11 UTP20 SLC45A1 MECR PEX10 TBP EXOSC8 STX12 BDH2 LARS2 TRIAP1 PIK3C3 KIF1B POLR3B VPS13D ERAL1 RFC5 PPP1R8 CAPZB FBXO2 NOC2L BTG1 MVK BLTP2 GTF2H3 TOMM7 EIF3F OTUD3 METTL14 RNH1 CCNB1 UBE2N AHDC1 AGMAT PWP1 GPN2 NOC3L MZT1 TAF12 CENPH SLC25A34 ANKRD11 MRPL51 DHDDS SNRPF COG6 SF3B3 CNTROB AGPAT4 NUP98 RAB35 PPWD1 GOLGA3 RAN NUP43 ICMT HMGCR DTL CTDSPL VPS36 MRPS27 TNNT3 EIF3B ELP5 CENPT USP48 BLOC1S2 NOC4L SUZ12 MRPS34 SUGT1 WDR24 ALKBH2 MRPL20 CDC42 ATP13A2 TAF5 TMEM50A RNASEK MPRIP KAZALD1 RPL23 TNKS CROCC FBXO44 RPA3 MTMR9 ALG1 BORA ZBTB17 DIS3 GPATCH3 INTS7 TMEM42 ANGEL2 SCNN1D IPO7 DHX30 MRPL42 RAC1 RMND1 TRAPPC13 ATAD3A RBM19
Column: 13073_2024_1371_MOESM7_ESM.xlsx-a_RPE1_BRCA1-Gene_Symbol; 13073_2024_1371_MOESM8_ESM.xlsx-Table_S7-Table_S7_DepMap_gene_effect_values_for_candidate_synthetic_viable_genes_with_BRCA1

Genes (218): DHDDS DDX52 DDOST THOC3 RPL27A EIF2B2 INTS1 MED4 PIK3C3 SACM1L CINP AFG2A BUB3 ARID1A DLST DHX33 SAP18 EED MRPL18 UTP6 PSMD11 PCF11 RPUSD4 PNMA2 DIMT1 RPL14 SKIC3 VPS37A DDX46 RPAIN NARS2 SNAPC3 METTL14 VDAC1 SDHD EIF5A TBP GPN2 ELL2 PUS3 MRPL17 HYOU1 FCHO2 SUZ12 ZCCHC9 MRPL43 NUFIP1 EIF2S1 BANP RPS23 EIF3A MCMBP ZC3H18 MBTPS1 MMS19 PDCD11 TMEM242 MED17 SUPT6H AATF DYNC1H1 NOLC1 TIMM8B BRCA2 IMPDH2 ELP6 RPA3 SUGT1 WASF2 RAC1 ETF1 MTRF1L PPIL4 CDK12 RAD54L2 NUP98 CDK7 RCL1 TAF5 TUBGCP2 GMPPB KLF5 FCF1 MED1 CTU2 PRPF8 PPP1R8 UBR4 SCAP GNL3 SS18L2 PDE12 IPO7 RIOK2 KIF20A HINFP TADA2A ADAP1 ZNF207 NAE1 CYB561D2 NUDC NUP88 PSMD13 KIF11 SRFBP1 CCNH LIN52 NOP16 GFM2 TMED10 NME6 PELP1 SYF2 MTHFD1 TSR1 CENPT CTR9 POMP TIMM22 SRRM1 UBA3 CHD1 COX15 ATP6V1D RBM25 GEMIN4 GBF1 ALG11 MED24 NDUFB8 SKP1 THOC7 NRDE2 RNASEK FNTB HARS2 SRP19 EIF3F HMGCR DPH1 EMC1 ISCA2 WDR82 NSMCE4A DIS3 POLR3D WDR25 CXXC1 ELP3 MIOS THG1L TBCA DDX10 ERAL1 RFC3 POLR2L CCNK ELP5 CFDP1 EXOSC1 EXOSC7 NOC3L COX19 KDSR PPP2CA LTV1 SOD2 INTS9 EXOSC8 ERH SRA1 RIC8A NDUFA2 NUP43 ATG2B PSMG3 RAB34 PFAS PSMD6 METTL16 PHAX BRD8 DHODH UTP15 TRAPPC2L YAP1 ACTR8 SUPT20H MED11 RRP9 PSMC1 SHQ1 WDR55 GLRX5 MTG1 C1QBP PPWD1 ANKRD49 EIF3B NF1 DHX38 MED6 HSPA9 EXOSC6 RPSA BNIP1 CTNNB1 RPP30 SNW1 VMA12 PSMB6 SMG6 SCO1 TRAPPC1 DPAGT1 GALE DDX24
Column: 13073_2024_1371_MOESM7_ESM.xlsx-b_DLD1_BRCA2-Gene_Symbol

Paper: PMC11351199 (part 2 of 2)
